Paper: PMC12362707
Gene lists read by software from the paper's tables and supplementary files (Rummagene). Names were converted to human gene symbols, whatever the organism studied; row order is not kept.

Column: mmc2.docx-3-Gene
Genes (19): ACTN3, FMNL1, DEFB113, KLHDC1, OR2H1, DCC, SOX8, VCPIP1, FGR, ITGA2B, TSPAN12, CRISP3, NLRP11, YPEL2, MAF, PAX5, HS1BP3, GPD1, MSTN

Column: mmc2.docx-5-Gene
Genes (80): TBC1D2, SUPT4H1, CILK1, MYOF, VASP, LRIG3, ORC1, GNPDA1, UQCC2, AMER2, LSM14B, LBH, CHST14, PRSS2, ANKRD52, CTF1, POMC, WFDC9, VAMP3, MTMR2, MALSU1, TBCC, EHD3, CEL, ANKFY1, ZNF718, BACH1, KLRC3, LZIC, OR7C2, PELO, STRBP, KCNK7, TAF2, CYFIP2, PBX1, CDC73, KIAA0930, NUMBL, GAS2L1, RING1, RPF2, SEC11A, SNRPD1, SEPTIN11, TAFA4, DZIP1L, CIAO3, NSD1, RTCB, OVGP1, DLG5, ZEB1, ZNF341, GANAB, SNRPN, FDX1, CD163L1, DCTN3, OR8G1, DGKH, GLT1D1, SLC51A, ACIN1, OSGIN2, XKR7, CBLC, ZNF780A, COPS8, TFDP2, ATP13A5, MIB1, LRRC32, ZNF793, TSPYL2, VAT1L, THAP3, CUX1, FREY1, MYO1F

Column: mmc2.docx-6-Gene
Genes (20): MAP1LC3A, ARCN1, COL27A1, BIK, HMGN4, PSMB11, FHDC1, NDST4, SCCPDH, AMELY, SCGB1D2, ARID1B, ARHGAP10, IFT80, PCDH18, RAB27A, CENPE, MSTN, THAP6, TPBG

Column: mmc2.docx-7-Gene
Genes (39): LRP2, MAFF, AHRR, VWA3B, LRRC4C, ELP3, TSN, ANKRD22, RXYLT1, SLC38A2, MYL2, TPM3, ZSCAN2, ATP2A2, LMOD2, SMIM43, OR1L3, PAK1IP1, ASPG, GIN1, MYL3, PABPC5, SCAMP4, MAP1LC3A, APOF, RIC3, KIF14, NDUFB11, RPAP2, ARMCX1, PXDNL, CATIP, IWS1, MYNN, ISOC2, IL2, CD96, SH3BGR, TNNI1
